Paper: PMC12379243
Source: Rummagene, which extracts columns of genes from supplementary tables. Genes are given as human symbols even where the study used another organism, and not in the table's order.

Column: 41598_2025_Article_15746.nxml-Table_2-Cytokine
Genes (5): ICAM1, IL15, IL5, MIF, VEGFA
